Gene lists read by software from the paper's tables and supplementary files (Rummagene). Names were converted to human gene symbols, whatever the organism studied; row order is not kept.

Genes (7): LEF1, REPIN1, SP1, FOXO4, TCF3, MAZ, JUN
Column: v1.xml-Table_1-Transcription_Factor

Paper: PMC7537108
